Source: Rummagene, which extracts columns of genes from supplementary tables. Genes are given as human symbols even where the study used another organism, and not in the table's order.

Genes (1392): HES7, SET, RTL8A, SYNCRIP, ADAM12, SELENOH, CDC42SE2, KDELR1, RNF181, PPP1R18, HRCT1, TRIP13, TMEM192, UPF1, SLX9, SVIP, CRTC3, KMT2D, PHGDH, SLPI, COL12A1, UBE2B, GET1, EEF1G, SMIM12, AZIN1, NOTCH2NLA, HOXB7, PTPRR, KITLG, FOXO3, ABHD2, ERH, HMGB2, HSPA5, CDK2AP2, GPC1, ANTXR1, SMARCC1, NUP160, DDX6, PLP2, COX6C, ADK, TUSC2, HTR1D, INTS13, CEBPD, TTF2, RTN3, NFIA, CHRAC1, TPM4, GTF2I, ICA1L, PSMD10, RBM8A, LMAN2, CDK6, AGPS, NR2F6, MISP3, RPS11, SERBP1, PAWR, MTLN, TXN, LHFPL2, GTF2H5, METAP1, CYB5D1, NDUFA8, ARF1, SUMO1, TSEN15, ASPHD1, MANBAL, IRS2, SDHAF4, IER5L, VASP, EPDR1, CD209, GMNN, CHD9NB, PRDX3, E2F6, ZNF217, SINHCAF, ARPC5L, ATAD3A, SMIM30, GABARAPL1, RAB3IP, EIF2S2, MRPL17, CCNT1, NUDT21, HMGN4, NAP1L1, AP1M2, HSP90B1, MTPN, GID8, ISCA1, FASTKD3, UBE2E1, MSRB1, THBS1, EIF2S3, SARAF, CHM, RHOA, FAM3C, ATF4, RPLP0, UCHL5, GRPEL1, EPS8L2, NUB1, MAPK1IP1L, JDP2, ATP5MJ, VDAC1, ENTPD6, MIMS1, NIT2, CNN2, TACSTD2, DAB1, ZMYND19, GGNBP2, COA5, RCN1, CLTA, CCN3, NKX2-5, C6orf141, MARVELD1, SLC7A5, ADM, CCNI, ANXA2, SLC60A2, RRP36, LYSET, ASB13, NNT, COX4I1, UBE2G1, KIAA0930, CC2D1B, SHC1, HAUS6, TUBD1, SKA2, DOLPP1, TKT, ZBTB38, ARL6IP1, METTL23, TMEM167A, BOLA1, DNAJA1, CSTF3, CHD3, NUDT15, UQCC6, DTYMK, DTD1, SMG5, SYPL1, STK38, GRB10, TSPAN2, FSTL1, NDUFC1, COPZ1, DEGS1, COL5A1, PAGR1, MARCKSL1, RAP2A, CCT6A, ITFG1, DCLRE1B, YARS2, WDR82, MSRB3, AP2B1, ZFAND6, HAT1, CENPW, DUSP2, TTC4, PRC1, TMEM11, ATP6AP2, COMMD6, PPFIA1, HAUS8, RAB5C, MRPL36, MRPS24, HNRNPC, SAT2, PLOD2, COX7A2L, SRSF8, VPS41, COX6B1, PABPC1, BLOC1S2, CBX3, APOLD1, GOT2, MRPL53, TBL1X, TPD52L2, CRB1, YWHAE, ACTR3, POP5, CERK, SELENOF, CNNM4, PIM3, GLIPR2, STRAP, MICOS13, PLEKHF2, XPR1, SAR1A, RUSC1, GTF2A2, RRP7A, HIGD1A, S100A6, IGFBP3, COX19, H2AX, GABARAP, FOSL2, FHL3, SMIM7, MDFIC, SPTSSA, DMAC1, POLE4, PXDN, FASTKD1, ZCCHC10, RWDD4, TRAPPC2, CAPN2, ALG1L2, CPSF7, MED20, DUSP14, ZNF28, SDHAF3, GM2A, PLCG1, DDX10, LDHA, MT1E, AATF, EIF6, TMEM203, ARL15, DPH3, C5orf34, GNPNAT1, TAOK1, PPDPF, NDUFAF4, DNAJC5, CENPQ, RAB24, ENO1, FZD6, UBE2Q1, SIVA1, LPL, LIPT2, NKX3-1, ZNF124, LSM8, CTNNB1, CANX, GNG2, RICTOR, AK2, PSAP, ADNP, RNF182, TFPI2, CTSZ, NOL11, STAM2, CHCHD2, DUSP1, AK4, FCMR, UBP1, ANXA6, SRRM4, PGK1, KNSTRN, OXCT1, PDXK, MRPL23, NUDCD2, UBE2D3, RPA1, AOPEP, UBE2H, ARC, RPRD1A, IDI1, TIMM22, SRSF2, OAZ1, CCDC150, SERF1B, ATP6AP1, NGLY1, SERPINH1, LMO1, TRNP1, LAPTM4A, H2AC6, GRINA, LTAP1, TMEM18, PTP4A1, NBDY, BFAR, BLOC1S6, SLC3A2, SLC35F6, RNF227, LIN52, WDR1, MYL9, CDK1, SERPINE1, CMIP, RTN4, METAP1D, C4orf46, TMEM138, LAMC1, MRPS12, AJUBA, EEF2, MRPS27, POMZP3, CITED4, URM1, PDE3A, CNBP, POLR2G, HERC4, TSPAN5, UGGT1, HAGHL, LMO4, GUCD1, HNRNPH3, NUCKS1, OTULIN, MPC2, MRPS16, MAP4K5, TMEM234, COTL1, RAD51C, TXNDC5, DDX5, DCTD, DCAF16, COXFA4, PTPMT1, HSPBP1, RBMS1, MRPL48, HPS6, CYTH1, PPP3R1, TTPAL, ACP1, PDGFA, PRADC1, TPD52, MED4, MAGIX, MYC, TRIAP1, CLU, LARP4, SLC30A6, MRFAP1L1, EZR, TUSC3, ABHD15, TMEM14C, NINJ1, TRIR, MFSD1, MRPL9, ACTG1, HSPA1B, BAHCC1, LAMTOR4, ZNF813, UBLCP1, SERF1A, ARL10, PTMA, CCDC85B, S100A10, PEG10, SSNA1, VIM, HNRNPR, TMEM41A, TWSG1, RAB29, UBE2C, RHOF, DPM2, ATPSCKMT, CNOT9, HLA-C, PSD4, NOL7, NQO2, DIXDC1, EIF4A3, PLCL2, PFN1, DPM1, MIEN1, NTHL1, NDUFS6, NPTN, TRIQK, RPF1, FTL, SSR3, APH1A, IQGAP1, TOR1B, TM2D2, MAD2L1BP, CDCA8, PCNP, SNRPD2, C15orf61, DRAM1, IER3IP1, FAM32A, EIF5A, UNC119B, RNF5, ACYP1, CHD4, ERGIC1, SMIM15, KATNBL1, HNRNPM, RPS29, PALS2, CHMP2A, VOPP1, UBE2K, MPRIP, MRPS33, SFT2D2, SPRYD7, CDKN2B, GSR, BASP1, AKR1B1, TMEM167B, SUPT4H1, FUNDC1, CDC42EP4, FOXK1, TMEM33, SELENOT, SLC38A2, TLX3, GPN3, RHEB, FAM107B, MYL12B, BPNT2, ANP32D, UAP1, CIAO2A, CHTOP, COA1, SNCG, AVPI1, PHF20, GON4L, DYNLT2B, RPL13, MSRB2, SP3, TNFAIP2, STC2, TRAM1, ATP5MC1, CDKN1C, LAMTOR3, PPP2CA, PAFAH1B1, MBD2, IGFBP4, ZBTB44, BRK1, MT2A, TUSC1, THRAP3, GNB4, BLOC1S5, SPCS3, ARMC1, ASAH2, ZNF664, SRGN, MYT1L, CRCP, RIMKLB, NRG4, TMED2, TMEM147, ADHFE1, FITM2, TFAP2A, TAX1BP3, MTURN, PDE5A, PRDX6, PPM1K, FAM86B1, PXN, IL6ST, LGALS3BP, IP6K1, LARP1, WDR46, DDAH1, BRD4, KLHL9, RAB31, CCDC167, CRIM1, CHCHD5, H3-3A, TAPBP, ABHD17A, ATP6V1G1, TOMM20, LARS2, NECAP2, LDOC1, PFAS, PHLDA2, MRFAP1, AHCY, CHCHD3, GSTO2, PHF5A, UBE2D4, IFI30, RPL7, CBLL1, RAB32, CETN3, NDUFS5, FASTKD4, PPIA, CA5A, RPL36AL, NMU, GPX1, EID2B, TOM1, SLC43A3, DYNLT1, SUMO2, UNC5D, EXOSC2, HMGN2, ALYREF, MAD2L1, CLIC4, YTHDF2, EBP, SOD1, SUB1, SF3B5, VMA12, YWHAZ, TARS1, BRD9, UQCR10, TXNL1, ETFA, CCN1, YWHAH, ENKD1, PLSCR1, IPO5, ATP5ME, TMEM65, HMGA1, C5orf24, UQCR11, F12, YKT6, CLDN1, HSD17B4, RAB30, REXO2, UQCC4, ADAM23, MZT1, HMGN3, H4C14, PLA2G4A, JMJD1C, ARL5B, PTBP3, ITCH, SRGAP2B, KGD4, SHOX2, TMEM170A, SORD, SRSF5, UQCRB, NEURL1, CCDC6, DDX23, ADGRL4, TMEM263, ARL4A, YIPF5, MAPRE1, GPI, SGK1, FUNDC2, TTC7B, POM121, ITGB1, DUSP3, CDV3, TFAM, COX20, TNFRSF12A, SLC35D4, IER2, CFL2, CNEP1R1, HIBADH, RPP25, PTP4A2, SEC61B, ADAR, ACTR10, STMP1, NAXD, EDIL3, NOP58, RBX1, NDC1, SEPTIN2, SRC, CKAP4, PMVK, OAZ2, SKP1, TEAD1, CARNMT1, FEZ2, THOP1, ECH1, ZNF639, ZFAND2B, MARCKS, PPM1G, EMC6, YIPF4, PHTF2, KPNB1, PEA15, NAMPT, HSD17B12, G3BP1, DEPDC1, AJM1, CASP2, NUFIP2, TMEM107, RTL8C, BCAT1, DYNLL1, HAP1, LONP2, KLF9, OGFOD1, S100A13, C19orf53, RSL24D1, INAFM1, CENPL, RBM3, UCK2, FKBP1A, ARPC2, NAP1L4, HSPA8, TM4SF1, LGR4, RNF7, ARSJ, CHRNB1, AMOTL1, RAB7A, TRIM73, LSM5, EIF1B, FKBP14, IL7, MSN, RGS2, HSP90AA1, PGRMC2, SEC61G, SPTLC1, PGD, SSU72, NABP2, IDH1, C11orf24, TVP23B, NFYB, TMEM216, ETF1, DNAJC15, CD24, ARHGAP39, DYNLL2, H2BC5, CTC1, UQCRH, NCBP2, NDUFB10, HNRNPL, CALU, JOSD1, TMEM70, POLR2L, TMX1, RTL8B, MTDH, CDC7, GCNT2, SLC12A8, CTDSP2, DSN1, CTPS1, S100A4, NCBP2AS2, ACTR2, SDF2L1, SMG9, C8orf33, AP1AR, MEIS2, SRP9, TNPO2, GOSR1, CD164, FTSJ1, CRIP2, DNAJC10, TIMM8A, STX17, UBE2W, CCN2, PPFIA3, NABP1, TXN2, SLC25A36, RND3, UBE2D2, MTRF1, ATP5F1B, ABCF2, NACC1, MAP1LC3B, SCOC, LSM2, FRG1, AMMECR1L, CDC50A, SCG5, ID1, NDUFAB1, CYB5A, SUMO3, CDC5L, TBC1D16, ZCCHC7, PSMB7, SLC22A3, NCS1, DIO2, SIGMAR1, CSDE1, IGF1R, NUS1, INIP, C6orf89, KIRREL1, RAB14, TSC22D1, PMAIP1, BST2, NDFIP2, LYRM4, HMGN1, NRAS, EPGN, EEF1A2, PPP1CB, CDK2AP1, PRELID3B, TMEM141, LIFR, CMPK1, MTRR, MEPCE, PDHB, LYSMD3, GNS, ZNF266, SDC4, INSIG1, ZBTB41, SMDT1, GALNT2, EIF4E, SLC16A7, MRPS14, RRM1, SMIM20, SPC24, NAA38, ISCA2, UBE2J2, THOC5, TMED10, OCRL, EEF1AKMT2, H2AC11, RAB11A, H4C15, PSMG1, DROSHA, SSR2, SLC66A2, H3-5, PTPN18, TOMM5, SRSF3, MAML1, ARV1, FGFR1, RNF150, UFC1, MZF1, RRP8, PKM, GRPEL2, WDR45B, BTG1, SLFN12, LSM12, TRABD2B, CALM2, DDX21, MCUR1, HNRNPA3, EEF1A1, USP40, COMMD4, LSM6, SCD, TAGLN2, AKAP12, SCRN1, UBE2V1, TP53RK, MAN1B1, NFIC, NAPG, MPLKIP, MRPS23, ZNF534, HBEGF, UBE2D1, VMA21, OCIAD1, KCTD12, UBE2F, PDGFC, KRT7, LIN7C, MRPL11, EIF3B, GNG12, USP22, WDR5, TMEM9B, MRGBP, CHCHD7, CENPX, CCDC47, DYNLRB1, POP7, PTPN11, TUBB, VPS33A, H3-3B, EDN2, FMN2, APTX, SIDT2, RUMY4, GNAQ, EIF4B, ATXN7L3B, FBL, ATOH8, PNISR, SMAD3, RAP1B, BZW1, NARS1, ADIPOR2, EIF1AX, ACIN1, ORMDL1, DLX4, PHLDA3, GGH, CMC2, HDDC2, TPST1, EMILIN2, SEC11A, CDK7, LDB1, NDUFS4, MZT2A, H2AZ1, EIF1, STX2, ORC6, LHX6, SDHAF2, ARL5A, GADD45A, RPL39, KLF16, OSTC, EIF3D, POLE3, PTS, NXT1, AKIRIN2, SH3GLB1, RNF145, NOP10, DCUN1D1, LYRM7, DUT, STX6, EIF5, NUDT16, ID3, ANKRD37, UBXN2A, PORCN, NLK, RPS19BP1, CNOT6, FIS1, GEMIN7, TAF13, CYCS, MSTO1, CALHM6, DESI1, CAV1, ZNF322, KRT86, PITHD1, TFDP1, C2orf68, PDK4, METRNL, FUBP1, TXLNA, GJC1, CSGALNACT1, NOTCH2, TK1, INTS14, CAPRIN1, SDC2, FDX2, ZSCAN12, SNRPE, HNRNPA2B1, SPOCK1, PHACTR2, CCDC90B, CKB, TPP1, GPRC5A, GLO1, PPIF, CSRP2, TMED9, TSPAN3, PSTK, MRPL50, ZFP62, AFF4, SYNC, ZNF562, NCOA6, TM9SF4, DR1, CBLB, TIMM17A, NRM, CBFB, SPPL2A, RSBN1L, OSER1, SPIN1, NOL10, TOMM22, IARS1, SAR1B, ARL3, FBXO22, CSTB, CLEC2D, LRRC8D, SNRPG, PLAC8, SHISA5, PTGES, VKORC1L1, ANKRD13C, DSTN, MED10, ATAD1, YEATS4, PEPD, HDGF, FMN1, RNF41, ALG3, MLF2, C11orf86, CUL1, SAMD12, TMBIM6, MIX23, GNG11, COX6A1, PNPO, PSMA5, ATL2, RUMY2, TLK2, RCN2, LSM7, UBA3, AFMID, TMEM256, FOXP1, SRSF11, SZRD1, MAPKAPK2, UBE2I, ARF4, NINJ2, PHB2, HOXA11, SMAD2, SLC12A9, ECHDC1, TIPRL, HERPUD1, ZNF146, ITM2B, IL7R, HSBP1, TIMM23, COX14, H2BC21, WNT7B, GPAM, TGM2, STK11, HYCC1, TMSB10, RIOK2, NPLOC4, PHPT1, SLC35F5, DEK, SMARCD1, KCTD17, CBX6, CFL1, CHP1, CAVIN3, ARMCX6, SRSF6, SLC25A5, NOC3L, SLC1A5, RUMY1, RNF24, SIX2, SAP30L, UBL3, DIP2B, U2SURP, NDFIP1, DBI, KRT80, TGFBI, COPB2, POMP, PRKRIP1, TSPAN6, POLR2D, NUPR1, IL13RA1, ZNF623, PRKAR2A, UFM1, BIRC5, METTL2B, DAD1, SNAP29, HLA-B, SELENOW, THY1, RCC2, MTCH2, SF3B6, B2M, EIF4H, SMARCA5, MED22, H4C8, DPY30, CREG1, MRPL42, HSPA9, SLC35E1, YTHDF1, PTMS, PGAM1, HINT1, BTF3, RPS26, SDHC, CACYBP, LPGAT1, FLYWCH2, ORMDL3, FSCN1, CRYBB2, MEGF9, ARLN, CDPF1, MOSPD1, TPM3, VDAC3, RHNO1, TMA7, COA6, TBPL2, AHNAK, TWIST1, DNAJA3, SLC39A1, CANT1, GOLT1B, ATP1B3, BCL10, VAMP3, SEPTIN7, ATP6V0E1, LRRC15, SLC38A1, HSDL1, PHLDA1, SERPINE2, RAB22A, HNRNPU, PRR3, LRRC58, PCGF5, SMCO4, UPF3A, ARPP19, SMNDC1, TWF1, FSTL3, JPT2, GLRX5, MYDGF, C1orf52, COX6B2, PSMG3, SKIC8, EIF4EBP1, CUEDC1, TCIM, ZNF584, ASAH2B, ALKBH5, DLG4, PGGT1B, C2orf76, SF3B1, TMEM254, SELENOM, RNF187, NUP107, C9orf78, NOP53, GCLM, JUN, DERL2, TMEM129, PRKRA, HNRNPH1, GPATCH4, TPT1, MRM2, CRIPT, PURB, CHRDL2, FKBP1C, CEBPB, PERP, KLF7, SPCS2, HILPDA, POMT2, ING1, PPP1R14B, NEK7, GIP, GALNT1, TPM1, RASA3, ATP5MC3, TMSB4X, TMEM258, SRP19, RABGGTB, PCID2, TRAPPC3, ABCA7, NGRN, MZT2B, UBE2E3, UBE2L3, SMAD7, CINP, HOXD8, CENPA, VKORC1, TNFRSF19, FUBP3, TOMM7, RAP2B, BOD1, SURF4, STYXL1, DCTN5, AIDA, QRICH1, PID1, TCTA, ACTB, VDAC2, ABRACL, MED1, STARD4, SUGP2, RAN, XIAP, SOX9, PGRMC1, MIS12, MYL12A, NDUFAF8, PPP2R5C, MRPL57, DLX1, TMEM80, C11orf58, KLF13, ZMAT3, APRT, POFUT1, LCMT1, MBTPS1, RPL39L, CTDSPL, SORBS3, EIF2B2, HEXIM1, MYO10, SPINK6, SMIM26, TCF12, EDARADD, WNT5A, IL15, GTF3C6, ENC1, BSG, CD55, UBB, RAC1, H2BC11, VPS29, PTPA, SLC50A1, COA3, TBL1XR1, SCP2, ZNF121, RNASEK, YWHAG, HNRNPK, CLASP1, RUMY3, SLC7A11, LARS1, GRWD1, NUP62CL, RPL13A, RGS14, E2F3, COX17, RPL41, SWI5, MRPL3, TMEM14A, ZRANB2, COPS7A, GHITM, C1D, BCL7B, OARD1, NPM1, ARHGEF38, PTGES3, S100A2, PRKAG1
Column: EMBJ-39-e104763-s002.xlsx-EMBOJ-2020-104763R_Dataset_EV1-Gene_ID
Caption: for in‐frame start–stop codon pairs in 3′ UTRs within length of 10–100 codons (Fig **EV1**)  Dataset EV1  Click here for additional data file

Paper: PMC7459409
